Paper: PMC10098172
Source: Rummagene, which extracts columns of genes from supplementary tables. Genes are given as human symbols even where the study used another organism, and not in the table's order.

Column: Table1.xls-genemania-genes-Symbol
Genes (23): ACKR4, CCL19, CCL20, CCL21, CCL22, CCR10, CCR7, CCRL2, CXCL9, DIAPH1, FAM3D, GCC2, HAX1, ID2, PACS1, PF4V1, PKD1, PKD2, PKD2L1, PKD2L2, PLCXD3, TNNI3, TRPC1

Column: Table1.xls-genemania-interactions-Gene_1
Genes (20): ACKR4, CCL20, CCL21, CCL22, CCR10, CCR7, CCRL2, CXCL9, DIAPH1, FAM3D, GCC2, HAX1, ID2, PACS1, PF4V1, PKD1, PKD2L1, PKD2L2, TNNI3, TRPC1

Column: Table1.xls-genemania-interactions-Gene_2
Genes (18): ACKR4, CCL19, CCL20, CCL21, CCL22, CCR10, CCR7, CCRL2, DIAPH1, ID2, PACS1, PF4V1, PKD1, PKD2, PKD2L2, PLCXD3, TNNI3, TRPC1

Column: Table1.xls-co-DEGs-Gene
Genes (11): C7, CCL19, CHI3L1, COL6A3, LUM, LXN, PKD2, PLCXD3, RAMP1, SPP1, ZWINT
